Gene lists read by software from the paper's tables and supplementary files (Rummagene). Names were converted to human gene symbols, whatever the organism studied; row order is not kept.

Genes (11): FOXG1, GAPDH, GFAP, IL10, IL4, IL6, ISL1, MAP2, PAX2, PAX6, SOX2
Column: mmc1.docx-1-Genes

Paper: PMC12767812
